Paper: PMC7899452 (part 1 of 4)
Gene lists read by software from the paper's tables and supplementary files (Rummagene). Names were converted to human gene symbols, whatever the organism studied; row order is not kept.

Column: media-5.xlsx-Basal_Cells-Unnamed_6
Caption: compared both high-level “coarse” cell types, and “detailed” cell subsets (Figure 3A, Supplementary Figure **4**)
Genes (10): AKAP9, COL7A1, DST, DYNC1H1, KRT15, NEBL, SERPINF1, TNC, TP63, TSHZ2

Column: media-5.xlsx-Ciliated_Cells_all-Unnamed_6
Caption: compared both high-level “coarse” cell types, and “detailed” cell subsets (Figure 3A, Supplementary Figure **4**)
Genes (139): ABCA13, ACTB, ACTG1, ADAR, ADH7, AHNAK2, AKR1B10, AKR1C2, ALDH3A1, ANXA11, APOL1, APOL6, AQP3, ATP12A, ATP1B1, B2M, CBR1, CES1, CFAP119, CFAP53, CIMAP1B, CKB, CMPK2, CRACR2B, CTNNAL1, CTSB, CTSH, CTSS, CXCL17, CYB561A3, DDX24, DDX3Y, DDX60, DUOX2, EIF2AK2, ELF3, ENKUR, ETV6, FAM107B, FAM216B, FKBP5, FTO, FUS, GAPDH, GBP1, GCLC, GSN, GSTA2, HERC6, HLA-C, HSPA8, IFI16, IFI27, IFI44, IFI44L, IFI6, IFIT1, IFIT3, IFITM1, IFITM3, IGFBP5, IL33, IRF1, ISG15, ISG20, ITM2B, LAP3, LDLRAD1, LGALS3BP, LY6E, LYN, MDK, MUC1, MUC4, MX1, MX2, NELL2, NUCB2, OAS1, OAS2, OAS3, OXTR, P4HA2, PALLD, PARP14, PARP9, PFKP, PGD, PIGR, PLAAT4, PLAC8, PLEKHS1, PLSCR1, PLTP, PLXNB1, PLXNB2, POMT2, PRDX1, PROM1, PRSS23, PSMB9, PSME2, RBM3, RHBDD2, RNF213, RSAD2, RSPH1, S100A11, S100A6, SAMD9, SAMD9L, SAT1, SDC4, SFPQ, SLC37A1, SLC4A11, SLC6A6, SP100, SPATS2L, SPG7, STAT1, STAT2, STING1, STOM, TAP1, TAPBP, TBC1D8, TMC5, TNFAIP2, TRAF4, TRIM22, TRIM8, TXN, UBE2L6, UBXN11, UNC93B1, VIM, WDR90, XAF1

Column: media-5.xlsx-Developing_Ciliated_Cells-Unnamed_6
Caption: compared both high-level “coarse” cell types, and “detailed” cell subsets (Figure 3A, Supplementary Figure **4**)
Genes (146): ABCA13, ADH7, AGR2, AK7, AKAP9, ALDH1A1, ARHGAP18, ARL3, ARLN, ARMC3, ATF3, BBOF1, BPIFA1, CALM1, CAPN2, CAPS, CAPSL, CC2D2A, CCDC146, CCDC170, CD24, CD59, CD63, CD74, CDHR3, CETN2, CFAP157, CFAP263, CFAP43, CFAP44, CFAP45, CFAP53, CIMAP3, CIMIP1, COXFA4L3, CXCL8, CYP4B1, DDX17, DNAH12, DNAH5, DNAH6, DNAH9, DNAI4, DNAJA1, DNAJA4, DNAJB1, DRC9, DUSP1, DYNC2H1, DYNLL1, DYNLRB2, DZIP3, EEF1A1, ELF3, ENKUR, ERICH3, FAM216B, FHAD1, FMO3, FOS, GDF15, H1-0, H1-2, HLA-DRA, HNRNPA2B1, HOATZ, HSP90AA1, HSP90AB1, HSP90B1, HSPA1A, HSPA8, HSPH1, IFI27, IFI6, IFT57, IGFBP5, IK, JUN, KIF21A, KLHL6, KRT19, KRT23, KRT7, KTN1, LDLRAD1, LRP11, LRRIQ1, MACC1, MAP1A, MDH1B, MMACHC, MNS1, MUC1, MUC16, NCOA7, NFKBIA, NQO1, NUCB2, NWD1, OMG, PCM1, PIGR, PPP1R15A, PTGES3, RBM3, RND3, RSPH1, RSPH4A, S100A2, S100A6, SAA1, SAA2, SAMHD1, SARAF, SAXO2, SCGB2A1, SERF2, SNTN, SOD1, SPA17, SPATA18, SPEF2, SPMIP6, SPTLC2, STAT1, SYNE1, SYNE2, TACSTD2, TIPE1, TM4SF1, TMBIM6, TMEM190, TMEM212, TMSB10, TMSB4X, TPPP3, TSPAN1, TSPAN6, TUBA1A, TUBB4B, UBC, UBXN10, UFC1, VWA3B, ZBBX, ZNF106

Column: media-5.xlsx-Goblet_Cells_all-Unnamed_6
Caption: compared both high-level “coarse” cell types, and “detailed” cell subsets (Figure 3A, Supplementary Figure **4**)
Genes (1554): A4GALT, ABCA13, ABHD2, ABLIM1, ACAA1, ACACA, ACADVL, ACAT2, ACBD3, ACLY, ACO2, ACOT13, ACOX1, ACSL1, ACSL3, ACTB, ACTG1, ACTN4, ACTR1A, ACTR2, ACTR3, ADAM9, ADD1, ADD3, ADGRF1, ADGRG1, ADH1C, ADH7, ADI1, ADIPOR1, ADIPOR2, ADIRF, AGL, AGPAT3, AGR2, AGRN, AHCY, AHCYL1, AHNAK, AHR, AHSA1, AK2, AKR1A1, AKR1B10, AKR1C1, ALAS1, ALCAM, ALDH1A1, ALDH1L1, ALDH2, ALDH3A1, ALDH3A2, ALDH3B1, ALDH3B2, ALDH9A1, ALG3, ALKBH7, ALPL, ANAPC11, ANAPC16, ANKRD17, ANP32A, ANP32B, ANTKMT, ANTXR1, ANXA1, ANXA11, ANXA2, ANXA4, ANXA5, AP1M2, AP2M1, AP2S1, AP3D1, APEH, APLP2, APRT, AQP3, AQP5, ARCN1, ARF1, ARF4, ARF6, ARFGAP3, ARFIP1, ARHGAP1, ARHGDIA, ARHGDIB, ARL1, ARL6IP4, ARL6IP5, ARLN, ARPC1B, ARPC2, ARPC3, ARPC4, ARPC5, ARPC5L, ARRB2, ARSD, ASAH1, ASCC2, ASPH, ASRGL1, ASS1, ATF3, ATF4, ATP10B, ATP1A1, ATP1B1, ATP1B3, ATP2A2, ATP5F1A, ATP5F1B, ATP5F1C, ATP5F1E, ATP5IF1, ATP5MC1, ATP5MC2, ATP5MC3, ATP5ME, ATP5MG, ATP5MJ, ATP5MK, ATP5PB, ATP5PD, ATP5PF, ATP5PO, ATP6AP1, ATP6AP2, ATP6V0B, ATP6V0E1, ATP6V1A, ATP6V1D, ATP6V1E1, ATP6V1F, ATP6V1G1, ATP8B1, ATP9A, ATRAID, ATXN10, ATXN7L3B, AUP1, AURKAIP1, AVPI1, AZGP1, AZIN1, B2M, B3GNT3, B4GALT1, B4GALT5, BACE2, BAG1, BAG3, BAG6, BAZ1B, BBX, BCAP31, BCAS1, BCL2L15, BCR, BDH1, BHLHE40, BLCAP, BLTP2, BLVRB, BMP3, BPIFA1, BRD2, BRI3, BRK1, BSG, BTF3, BTG1, BUD31, C12orf57, C19orf33, C19orf53, C1orf116, C1orf122, C3, C6orf132, C6orf62, CA12, CAB39, CALM1, CALM2, CALM3, CALR, CALU, CAMK1D, CANT1, CANX, CAP1, CAPN1, CAPN13, CAPN2, CAPN5, CAPN8, CAPNS1, CAPRIN1, CAPZA1, CAPZB, CASP4, CAST, CBR1, CBX5, CBX6, CCDC186, CCDC69, CCDC80, CCN1, CCND1, CCNI, CCNO, CCPG1, CCT2, CCT3, CCT4, CCT5, CCT6A, CCT7, CCT8, CD151, CD164, CD24, CD36, CD46, CD55, CD59, CD63, CD74, CD81, CD82, CD9, CDC37, CDC42, CDC42BPA, CDC42EP3, CDC50A, CDCP1, CDH1, CDK2AP2, CDKN1A, CEACAM5, CEACAM6, CEBPD, CENPX, CERS6, CFB, CFH, CFL1, CHCHD1, CHCHD10, CHCHD2, CHD3, CHL1, CHMP1B, CHMP2A, CHMP3, CHMP4B, CHP1, CHST6, CHTOP, CIAO2B, CIB1, CISD1, CISD3, CKAP4, CLCN3, CLDN1, CLDN4, CLDN7, CLIC1, CLIC6, CLINT1, CLSTN1, CLTA, CLTB, CLTC, CMAS, CMPK1, CNBP, CNDP2, CNN2, CNOT1, CNPY3, COA3, COMT, COMTD1, COPA, COPB1, COPB2, COPG1, COPS6, COPS7A, COPS9, COPZ1, CORO2A, COX14, COX4I1, COX5A, COX5B, COX6A1, COX6B1, COX6C, COX7A2, COX7B, COX7C, COX8A, COXFA4, COXFA4L3, CPD, CRACR2B, CREB3, CREB3L1, CREB3L2, CRELD2, CRK, CRYBG1, CRYM, CSDE1, CSNK1A1, CSRP1, CST3, CSTA, CSTB, CTBP2, CTCF, CTDSPL, CTNNA1, CTNNB1, CTNND1, CTR9, CTSA, CTSB, CTSC, CTSD, CTSH, CTSS, CTTN, CUTA, CXCL16, CXCL17, CXXC5, CYB561, CYB5A, CYB5R3, CYBA, CYC1, CYCS, CYFIP1, CYP2F1, CYP4B1, CYP4X1, DAD1, DAG1, DAP, DAP3, DAZAP2, DBI, DBNL, DCAF5, DCAF7, DCXR, DDB1, DDOST, DDR1, DDRGK1, DDX17, DDX49, DDX6, DEGS2, DENR, DFFA, DGCR2, DHCR24, DHCR7, DHRS3, DHRS9, DHX29, DHX9, DIAPH1, DMAC1, DNAJA1, DNAJA4, DNAJB1, DNAJB2, DNAJC10, DNAJC15, DNAJC3, DNAJC8, DNPH1, DNTTIP2, DSG2, DSP, DSTN, DTX2, DTX4, DUOX2, DUOXA2, DUSP1, DUSP6, DUT, DYNC1H1, DYNLL1, DYNLL2, DYNLRB1, DYNLT1, EBNA1BP2, EBP, ECH1, ECHDC1, ECHS1, ECI1, ECPAS, EDEM3, EDF1, EEF1B2, EEF1D, EEF2, EFCAB14, EFEMP1, EFHD2, EHF, EI24, EID1, EIF1, EIF2AK1, EIF3A, EIF3D, EIF3G, EIF3H, EIF3I, EIF3K, EIF3L, EIF4A2, EIF4B, EIF4EBP2, EIF4G1, EIF4G2, EIF4G3, EIF4H, EIF5, EIF5A, EIF5B, EIF6, ELF3, ELL2, ELOB, ELOF1, ELOVL5, EMC10, EMC3, EMC4, EMP2, ENC1, ENO1, ENPP4, ENSA, EPAS1, EPB41L1, EPHA2, EPHX1, EPRS1, EPS8, EPS8L1, EPS8L2, ERBB2, ERBB3, ERG28, ERGIC3, ERH, ERLEC1, ERLIN1, ERMP1, ERP29, ESRP1, ESRP2, ESRRA, ETF1, EXPH5, EYA2, EZR, F11R, F3, FAM107B, FAM114A1, FAM120A, FAM120AOS, FAM32A, FAM3D, FARSA, FASN, FAT1, FAU, FBLN1, FBP1, FBXW5, FCGBP, FDFT1, FDPS, FGFBP1, FHL2, FIBP, FIS1, FKBP2, FKBP3, FKBP4, FLII, FLNB, FLOT1, FNDC3B, FOS, FOSB, FOXA1, FTH1, FTL, FUCA1, FUT2, FUT3, FUT6, FXYD3, FYCO1, G3BP1, G3BP2, G6PD, GAA, GABARAPL2, GABRP, GADD45B, GADD45GIP1, GALE, GALNT1, GALNT3, GALNT5, GALNT7, GAPDH, GBP3, GCHFR, GCNT3, GDE1, GDF15, GDI2, GDPD3, GFPT1, GFUS, GGT6, GHITM, GIPC1, GLG1, GLRX, GLTP, GLUD1, GLUL, GM2A, GMDS, GMPPB, GNA15, GNAI1, GNAQ, GNAS, GNB1, GNB2, GNE, GNG12, GNG5, GNS, GOLGA2, GOLGA3, GOLM1, GOLPH3, GOLPH3L, GORASP2, GOT2, GPAA1, GPD1L, GPI, GPRC5A, GPRC5C, GPS1, GPT2, GPX2, GPX4, GRB2, GRHPR, GRN, GSN, GSPT1, GSR, GSS, GSTA1, GSTK1, GSTP1, GTF2A2, GTF2F1, GTF2I, GTF3A, GUK1, H2AZ1, H3-3B, H6PD, HACD3, HACL2, HADHA, HADHB, HAX1, HDAC1, HDAC2, HDGF, HDLBP, HEBP2, HERPUD1, HES1, HIGD2A, HINT1, HINT2, HK1, HLA-A, HLA-B, HLA-C, HLA-DPA1, HLA-DRA, HLA-DRB1, HLA-DRB5, HLA-E, HLA-F, HLA-G, HM13, HMGCS1, HMGN1, HMGN3, HMOX2, HNRNPA2B1, HNRNPAB, HNRNPC, HNRNPF, HNRNPK, HNRNPM, HNRNPR, HNRNPU, HNRNPUL1, HP1BP3, HS3ST1, HSBP1, HSD17B10, HSP90AA1, HSP90AB1, HSP90B1, HSPA1A, HSPA1B, HSPA4, HSPA5, HSPA8, HSPA9, HSPB1, HSPD1, HSPE1, HSPH1, HTATIP2, HTATSF1, HUWE1, HYOU1, ICMT, ID1, IDH1, IDH2, IDI1, IER2, IFI16, IFI27, IFI44, IFI44L, IFITM2, IFITM3, IK, IKZF2, IL13RA1, ILF2, ILRUN, IMP3, INSIG1, IPO7, IQGAP1, IQGAP2, IRAK1, IRAK3, IRF2BP2, ITGB4, ITM2B, ITPKC, JAK1, JPT1, JPT2, JTB, JUN, JUNB, JUND, JUP, KARS1, KCNE3, KCNK6, KDELR1, KDELR2, KHDRBS1, KIAA0513, KIAA1191, KIF13B, KIF1C, KIF5B, KLF3, KLF5, KLF6, KPNA6, KPNB1, KRT10, KRT13, KRT18, KRT19, KRT24, KRT4, KRT6A, KRT7, KRT8, KTN1, KYNU, LAD1, LAMB2, LAMB3, LAMP1, LAMTOR1, LAMTOR4, LAMTOR5, LAPTM4A, LAPTM4B, LARP1, LARS1, LASP1, LCN2, LDHA, LDHB, LDLR, LGALS3, LGALS3BP, LGALS8, LGI1, LIMA1, LIMK2, LITAF, LLGL2, LMAN1, LMAN2, LMNA, LMO4, LONP2, LPCAT3, LRATD1, LRG1, LRP10, LRP11, LRPAP1, LRRC59, LRRC8A, LSM3, LSM4, LSM7, LTAP1, LY6E, LYN, LYPD2, LYPD6B, MACC1, MACROH2A1, MAFF, MAGED1, MAGED2, MAGT1, MAL2, MAN1A2, MANF, MAOA, MAPK1, MAPK13, MAPKAP1, MAPRE1, MARCKS, MATR3, MAVS, MBOAT2, MCL1, MCRIP2, MDH1, MDH2, ME1, MEA1, MECOM, MESP1, MET, METRNL, MFSD1, MGST1, MGST2, MIA3, MICOS13, MID1IP1, MIEN1, MISP, MKNK2, MKRN1, MLEC, MLF2, MLPH, MMAB, MMADHC, MOB1A, MON1B, MORF4L1, MORF4L2, MPC1, MPC2, MPZL1, MPZL2, MRFAP1, MSLN, MSMO1, MTCH1, MTCH2, MTDH, MTIF3, MTPN, MTURN, MUC1, MUC16, MUC20, MUC21, MUC4, MUC5AC, MVD, MVP, MXD4, MYDGF, MYH14, MYH9, MYL12A, MYL12B, MYL6, MYO1B, MYO1C, MYO5B, MZT2B, NAA20, NAA38, NAA50, NACA, NAGA, NAGK, NANS, NAP1L4, NAPRT, NARS1, NAV1, NAXE, NBR1, NCCRP1, NCOA4, NCOR1, NDFIP1, NDRG2, NDUFA1, NDUFA12, NDUFA13, NDUFA2, NDUFA6, NDUFA8, NDUFAB1, NDUFB1, NDUFB10, NDUFB11, NDUFB2, NDUFB3, NDUFB4, NDUFB5, NDUFB6, NDUFB7, NDUFB9, NDUFC1, NDUFS1, NDUFS2, NDUFS3, NDUFS5, NDUFS6, NDUFS7, NDUFV1, NDUFV2, NEBL, NEDD4L, NEDD8, NENF, NFE2L1, NFE2L2, NFKBIA, NHERF1, NHP2, NHSL3, NIBAN1, NIBAN2, NIPAL2, NIPAL3, NIPSNAP1, NME1, NME3, NOLC1, NONO, NOP10, NPDC1, NQO1, NR2F6, NRDC, NSF, NSFL1C, NT5C2, NUCB1, NUCKS1, NUCLEOLIN, NUDC, OAS1, OAT, OAZ1, OCIAD1, OCIAD2, ORMDL2, OS9, OSBP, OST4, OTUB1, P4HB, PA2G4, PABPC1, PADI1, PAFAH1B1, PAM, PAPOLA, PAPSS1, PAQR4, PARK7, PARM1, PARP1, PARP14, PCBP1, PCDH1, PCYOX1, PDAP1, PDCD6, PDCD6IP, PDHA1, PDHB, PDIA3, PDIA4, PDIA6, PDLIM1, PDLIM5, PDXK, PDZK1IP1, PEA15, PEBP1, PERP, PFDN5, PFKP, PFN1, PGD, PGK1, PGLS, PGRMC1, PHB1, PHB2, PHPT1, PI3, PIGR, PIGT, PIK3R3, PILRB, PITX1, PJA2, PKM, PLAAT4, PLAC8, PLEC, PLEKHB2, PLEKHH1, PLEKHJ1, PLEKHS1, PLIN3, PLPBP, PLPP2, PLPP5, PLXNB2, PMVK, PNKD, POF1B, POLDIP2, POLR2E, POLR2F, POLR2I, POLR2K, POLR2L, POMP, PON2, PPA1, PPCS, PPDPF, PPIB, PPL, PPM1G, PPP1CA, PPP1CB, PPP1CC, PPP1R11, PPP1R15A, PPP1R7, PPP2CA, PPP2R2A, PQBP1, PRDX1, PRDX2, PRDX3, PRDX5, PRDX6, PREB, PRELID1, PRKAA2, PRKAR1A, PRKAR2A, PRKAR2B, PRKCSH, PRMT2, PROM2, PRPF38B, PRR15, PRRC1, PRRC2B, PRSS23, PRSS8, PSAP, PSCA, PSENEN, PSMA1, PSMA3, PSMA4, PSMA5, PSMA7, PSMB1, PSMB2, PSMB3, PSMB4, PSMB5, PSMB6, PSMB7, PSMB8, PSMB9, PSMC2, PSMC3, PSMC4, PSMC5, PSMD1, PSMD11, PSMD13, PSMD14, PSMD2, PSMD4, PSMD8, PSME1, PSME2, PTAFR, PTBP1, PTBP3, PTGES, PTGES3, PTGFRN, PTGR1, PTMA, PTOV1, PTP4A2, PTPN13, PTPRF, PTPRU, PTTG1IP, PUF60, PYGB, PYGL, PYURF, QSOX1, RAB10, RAB11A, RAB11FIP1, RAB14, RAB1A, RAB1B, RAB25, RAB2A, RAB37, RAB3D, RAB5A, RAB5B, RAB7A, RAB8A, RABAC1, RABL6, RAC1, RACK1, RAD21, RAD23A, RAI14, RALBP1, RALGAPA2, RALY, RAN, RARRES1, RASSF7, RBCK1, RBM47, RBX1, RCC2, RDH10, RDH11, RDX, REEP5, RER1, RETSAT, REX1BD, REXO2, RGL2, RHBDL2, RHOA, RHOC, RHOV, RMDN3, RNASE1, RND3, RNF10, RNF181, RNF187, RNF20, RNF7, RNH1, RNPEP, RNPEPL1, ROMO1, RPN1, RPN2, RRBP1, RSL1D1, RSRP1, RSU1, RTF2, RTN3, RTN4, RXRA, S100A10, S100A11, S100A13, S100A14, S100A16, S100A4, S100A6, S100A8, S100A9, S100P, SAA1, SAA2, SACK1A, SACK1D, SAP18, SAR1A, SAR1B, SARAF, SASH1, SAT1, SCAF11, SCAMP2, SCAP, SCARB2, SCD, SCEL, SCGB1A1, SCNN1A, SCP2, SCPEP1, SCRIB, SDC1, SDC4, SDF2L1, SDF4, SDHB, SDR16C5, SEC11A, SEC11C, SEC13, SEC16A, SEC24C, SEC24D, SEC31A, SEC61A1, SEC61B, SEC62, SEC63, SEL1L3, SELENBP1, SELENOF, SELENOH, SELENOK, SELENOS, SELENOW, SERBP1, SERF2, SERINC1, SERINC2, SERINC3, SERP1, SERPINB1, SERPINB3, SERPINF1, SERTAD1, SET, SF3B2, SF3B3, SF3B5, SF3B6, SFN, SGPL1, SH2D4A, SH3BGRL3, SH3GLB1, SH3PXD2A, SHISA5, SIVA1, SKP1, SLC12A2, SLC15A2, SLC16A3, SLC16A7, SLC16A9, SLC1A5, SLC25A1, SLC25A11, SLC25A3, SLC25A39, SLC25A5, SLC2A1, SLC35C1, SLC38A10, SLC39A11, SLC39A7, SLC3A2, SLC40A1, SLC44A2, SLC44A4, SLC4A11, SLC4A4, SLC52A2, SLC66A2, SLC6A14, SLIRP, SLPI, SMAGP, SMARCA2, SMARCA4, SMARCC1, SMC1A, SMDT1, SMIM14, SMIM22, SND1, SNRPC, SNRPD2, SNRPD3, SNU13, SNX17, SNX3, SOD1, SOD2, SORD, SORT1, SOX2, SOX4, SP1, SPAG7, SPCS1, SPCS3, SPDEF, SPG21, SPINK5, SPINT1, SPINT2, SPRR3, SPSB2, SPTBN1, SPTLC2, SQSTM1, SRD5A3, SREBF1, SREBF2, SRI, SRP14, SRP72, SRPRA, SRPRB, SRSF3, SRSF7, SSB, SSNA1, SSR1, SSR2, SSR3, SSR4, SSRP1, SSU72, ST14, ST6GAL1, ST6GALNAC1, STARD10, STARD7, STAT3, STEAP4, STIP1, STK24, STK38, STOM, STOML2, STS, STT3A, STT3B, STUB1, STX10, SUCLG1, SUMF2, SUN2, SURF4, SYAP1, SYNCRIP, SYNGR2, SYNJ2BP, SYPL1, SYT8, SYTL1, TACSTD2, TAF10, TAF7, TAGLN2, TALDO1, TAP1, TAPBP, TAX1BP1, TBC1D9B, TBL1XR1, TC2N, TCEA3, TCIRG1, TCP1, TCTA, TERF2IP, TES, TFCP2L1, TFG, TGOLN2, THRAP3, TIMM13, TIMM17B, TIMM23, TIMM8B, TIMMDC1, TJP3, TKT, TLE5, TLN1, TM7SF2, TM7SF3, TM9SF2, TM9SF3, TMBIM1, TMBIM4, TMBIM6, TMC4, TMC5, TMCO1, TMCO4, TMED10, TMED2, TMED3, TMED9, TMEM123, TMEM125, TMEM141, TMEM147, TMEM160, TMEM165, TMEM167A, TMEM205, TMEM208, TMEM213, TMEM219, TMEM258, TMEM33, TMEM50A, TMEM50B, TMEM54, TMEM59, TMEM87A, TMEM9B, TMF1, TMPRSS4, TMSB10, TMSB4X, TNFAIP2, TNFAIP3, TNFRSF1A, TNFRSF21, TOMM7, TOP1, TOX4, TP53I11, TP53I3, TPI1, TPM3, TPM4, TPT1, TRAK1, TRAM1, TRIM16, TRIM26, TRIM29, TRIM56, TRIOBP, TRIP11, TRIP6, TRIR, TRMT112, TRNP1, TRPM4, TSC22D1, TSLIG3A, TSPAN1, TSPAN13, TSPAN3, TSPAN6, TSPO, TSPYL1, TSR3, TST, TSTD1, TTC1, TTC3, TTC9, TUBA1B, TUBA1C, TUBB, TUBB2A, TUBB4B, TUBGCP2, TUFM, TXN, TXN2, TXNDC17, TXNIP, TXNL1, TXNL4A, TXNRD1, UAP1, UBA1, UBA52, UBB, UBC, UBE2D3, UBE2H, UBE2J1, UBE2K, UBE2L3, UBE2L6, UBE4A, UBL5, UBQLN1, UBR4, UBXN1, UBXN4, UFC1, UGCG, UGP2, UNC13B, UPF1, UPK1B, UQCC2, UQCR10, UQCR11, UQCRB, UQCRC1, UQCRC2, UQCRH, UQCRQ, USF2, USP22, UTP14C, UXT, VAMP5, VAMP8, VAPA, VCL, VCP, VDAC1, VGLL4, VILL, VMO1, VMP1, VPS25, VPS28, VPS35, VSIG2, VSIR, VTI1B, VWA1, VWA5A, WASF2, WASL, WBP2, WDR1, WDR83OS, WFDC2, WNK1, WNT7B, XBP1, XIAP, XPO1, XRCC5, XRCC6, YBX1, YBX3, YIF1A, YIPF3, YME1L1, YWHAB, YWHAE, YWHAG, YWHAZ, YY1, ZBTB38, ZBTB7C, ZC3H14, ZDHHC3, ZFP36, ZFR, ZG16B, ZKSCAN1, ZMAT2, ZNF106, ZNF185, ZNHIT1

Column: media-5.xlsx-Ionocytes-Unnamed_6
Caption: compared both high-level “coarse” cell types, and “detailed” cell subsets (Figure 3A, Supplementary Figure **4**)
Genes (276): ABHD2, ACO2, ACTB, ACTG1, ACTN1, ADAR, ADM, AHNAK, AKAP13, AKAP7, AKR1B1, AP2M1, APLP2, APOL6, ARF1, ARHGAP18, ARHGAP35, ARPC2, ASCL3, ATF3, ATF4, ATP13A5, ATP1A1, ATP1B1, ATP2A2, ATP2A3, ATP5F1B, ATP5IF1, ATP6AP1, ATP6V0A4, ATP6V0B, AUTS2, B2M, BHLHE40, BPNT2, BRD2, BRI3, BSND, C12orf57, C1orf115, CALM1, CANX, CAPN2, CAPNS1, CBR1, CCNI, CCT6A, CD24, CD63, CD74, CD81, CD9, CDV3, CFTR, CHD4, CIB1, CIRBP, CLCNKB, COX4I1, COX5B, COX8A, CSDE1, CSNK1A1, CUTA, DAG1, DAP, DDB1, DDR1, DHCR24, DMRT2, DNAJA2, DNAJB1, DNAJC10, DSP, DUSP1, DYNLL2, ECE1, EEF1D, EEF2, EEIG1, EFHD2, EGFR, EIF1, EIF2AK1, EIF3A, EIF4G2, EIF5, EMC10, ENC1, ENO1, EPCAM, ERLEC1, ESRRA, ETS2, EZR, FAM120A, FAU, FBXO32, FIS1, FOLR1, FOS, FOSB, FOXI1, FTH1, FTL, GABARAPL1, GADD45B, GAPDH, GCLC, GNA11, GNAS, GOLM1, GPRC5B, GSTP1, GUK1, HDGF, HEPACAM2, HERPUD1, HIPK2, HLA-A, HLA-B, HLA-C, HLA-E, HLA-F, HNRNPA2B1, HSP90AB1, HSPA1A, HSPA1B, HSPA5, HYOU1, ID2, IFI27, IFI6, IMPA2, INPPL1, ITIH5, ITM2B, ITPRID2, JAK1, JUN, KCNQ1, KDM5B, KIF1C, KIT, KLF10, KLF4, KLF6, KLHL24, KRT18, KRT7, KRT8, LAMA4, LAMB2, LGALS3, LGR4, LMO4, LMO7, MACROH2A1, MAL, MAN2A1, MAOA, MRFAP1, MTDH, MTSS1, MTUS1, MUC20, MX1, MYH9, MYL6, MYO1B, MYOF, NACA, NARF, NBL1, NDUFB9, NDUFS3, NEDD4L, NONO, NOP53, NR1D2, NR4A1, NUCLEOLIN, OS9, P4HB, PACRG, PBXIP1, PCBP1, PCBP2, PDIA3, PEBP1, PERP, PFN2, PGD, PIM3, PKM, PLK2, POLR2E, POSTN, PPFIA1, PPP1R12B, PPP2R5C, PRDX1, PRDX5, PSAP, PSMB3, PSMB4, PTDSS1, PTP4A1, PTP4A2, PTPN21, PTTG1IP, RACK1, RARRES2, RASD1, RBM3, RBP1, REPIN1, RERE, RGS2, RHBDD2, RHOB, RNH1, S100A6, SARAF, SCAND1, SCARB2, SCNN1A, SCNN1B, SCNN1G, SDC2, SEMA3C, SF3B1, SF3B2, SH3BP4, SIN3A, SIRT2, SLC25A6, SLC3A2, SPOCK1, SPTBN1, SQSTM1, SREBF2, SRSF3, SSR1, STAP1, STARD7, STAT1, STK24, STK39, TACSTD2, TAOK1, TAPBP, TBC1D1, TC2N, TFCP2L1, TFF3, TIMP3, TLE5, TMBIM6, TMEM14C, TMEM59, TMEM9B, TMSB10, TPT1, TRIP12, TSPAN6, TUBB4B, TXNRD1, UBB, UBC, UBE2D3, VPS13C, WDR1, ZDHHC3, ZG16B, ZNF217

Column: media-5.xlsx-Macrophages_all-Unnamed_6
Caption: compared both high-level “coarse” cell types, and “detailed” cell subsets (Figure 3A, Supplementary Figure **4**)
Genes (33): ADAM19, ALDH3A1, ANKRD22, ARID5A, BRD2, CALHM6, CD274, CD74, CLEC10A, CST3, CXCL9, GBP2, GBP4, HLA-A, HLA-B, HLA-DPA1, HLA-DRA, IER5, JAML, LMNB1, LSP1, MS4A6A, MYD88, PARP14, PPA1, PSMB3, RNF213, RUBCN, SAT1, SERPING1, STAT1, TMSB10, WARS1

Column: media-5.xlsx-Secretory_Cells_all-Unnamed_6
Caption: compared both high-level “coarse” cell types, and “detailed” cell subsets (Figure 3A, Supplementary Figure **4**)
Genes (1597): A4GALT, ABCA13, ABCC4, ABCD3, ABCF1, ABHD11, ABHD2, ABLIM1, ACADVL, ACAP2, ACBD3, ACIN1, ACSL3, ACTB, ACTG1, ACTN4, ACTR2, ADAM10, ADAM28, ADAM9, ADAR, ADD1, ADD3, ADGRF1, ADGRG1, ADH1C, ADH7, ADIRF, ADNP, AFDN, AFF4, AGR2, AGRN, AHCYL1, AHI1, AHNAK, AKAP13, AKAP8L, AKAP9, AKR1A1, AKR1B10, AKR1C1, AKR1C2, AKR1C3, ALAD, ALAS1, ALCAM, ALDH1A1, ALDH1A3, ALDH2, ALDH3A1, ALDH3A2, ALDH3B1, ALDH9A1, ALOX15, ALPL, AMD1, AMOTL2, ANAPC5, ANK3, ANKIB1, ANKLE2, ANKRD11, ANKRD12, ANKRD13A, ANKRD17, ANKRD36C, ANP32B, ANPEP, ANXA1, ANXA11, ANXA2, ANXA5, AP1G2, AP2M1, AP3D1, APLP2, APOL1, APOL6, APP, AQP3, AQP5, ARAP2, ARCN1, ARF1, ARF6, ARFGEF1, ARFGEF3, ARGLU1, ARHGAP18, ARHGAP32, ARHGAP35, ARHGAP5, ARHGEF12, ARHGEF28, ARID2, ARID4B, ARID5B, ARL1, ARL6IP4, ARLN, ARPC2, ARPC5, ARRB2, ARRDC3, ARSD, ASAH1, ASCC2, ASH1L, ASPH, ASRGL1, ASS1, ATF3, ATF4, ATF6, ATF7IP, ATMIN, ATOSA, ATP10B, ATP13A5, ATP1A1, ATP1B1, ATP2A2, ATP2C2, ATP5F1A, ATP5F1B, ATP5IF1, ATP6AP1, ATP6V0B, ATP6V0E1, ATP6V1G1, ATP7B, ATP8B1, ATRX, ATXN7L3B, AUP1, AUTS2, AVPI1, B2M, B3GALT5, B4GALT1, B4GALT4, B4GALT5, BAG1, BAG3, BAG5, BAG6, BAZ1A, BAZ1B, BAZ2A, BAZ2B, BBX, BCAP31, BCAS1, BCL2L11, BCL6, BCLAF1, BDP1, BHLHE40, BICDL2, BIRC6, BLTP1, BLVRB, BMPR2, BOD1L1, BPIFB1, BPTF, BRD10, BRD2, BRD4, BRI3, BRWD1, BSPRY, BST2, BTAF1, BTF3, BTG1, BTG2, C11orf58, C19orf33, C1orf116, C1orf21, C3, C6orf132, C6orf62, CA12, CAB39L, CACUL1, CALCOCO2, CALM1, CALR, CAMK1D, CAMK2D, CAMK2G, CAND1, CANX, CAP1, CAPN1, CAPN13, CAPN2, CAPN5, CAPNS1, CARD19, CARMIL1, CASP3, CASP7, CAST, CBR1, CBX4, CCAR1, CCDC186, CCDC47, CCDC6, CCDC69, CCDC80, CCDC88C, CCND1, CCNI, CCNL1, CCNL2, CCNO, CCNT2, CCPG1, CCT6A, CD151, CD164, CD24, CD2AP, CD36, CD44, CD46, CD47, CD55, CD59, CD63, CD74, CD81, CD82, CDC37, CDC42BPA, CDC42BPB, CDC42EP4, CDC50A, CDC50B, CDC5L, CDCP1, CDH1, CDK12, CDK13, CDK5RAP2, CDKN1A, CDKN2AIP, CDV3, CEACAM5, CEACAM6, CEBPD, CEMIP2, CEP350, CERT1, CFH, CFL1, CFLAR, CGN, CHD1, CHD2, CHD3, CHD4, CHD6, CHD8, CHD9, CHKA, CHL1, CHMP1B, CHMP2A, CHMP3, CHMP4B, CHP1, CHST9, CIAO1, CIB1, CIRBP, CIRSR, CKAP4, CKB, CLDN1, CLDN4, CLDN7, CLIC6, CLINT1, CLIP1, CLK1, CLSTN1, CLTA, CLTC, CLU, CLUH, CMTM6, CMYA5, CNBP, CNDP2, CNN3, CNOT1, CNP, COBLL1, COPA, COPB2, CORO2A, COX14, COX4I1, COX5A, COX5B, COX7C, COX8A, CP, CPD, CPEB4, CPLANE1, CPNE3, CRACR2B, CREB3L2, CREBBP, CRK, CRYBG1, CRYM, CSDE1, CSNK1A1, CSNK1D, CSNK1G2, CSRNP1, CST3, CSTB, CTBP2, CTCF, CTDSPL, CTNNA1, CTNNB1, CTNND1, CTR9, CTSB, CTSC, CTSD, CTSH, CTSS, CTTN, CTTNBP2NL, CUL4A, CUX1, CXCL16, CXCL17, CXCL2, CXCL3, CXCL8, CXXC5, CYB561, CYB5A, CYC1, CYFIP2, CYLD, CYP2F1, CYP2J2, CYP2S1, CYTH1, DAAM1, DAP, DAZAP2, DCAF5, DCAF7, DDB1, DDIT3, DDR1, DDX1, DDX17, DDX21, DDX24, DDX3X, DDX42, DDX46, DDX5, DDX60, DEDD2, DENND2C, DGKH, DHRS3, DHRS9, DHX32, DHX9, DIAPH1, DICER1, DIS3, DLG1, DLG3, DLG5, DNAJA1, DNAJA4, DNAJB1, DNAJC2, DNAJC3, DNAJC5, DNMBP, DNMT1, DSP, DSTN, DTX2, DTX3L, DTX4, DUOX2, DUOXA1, DUS1L, DUSP1, DUSP10, DUSP5, DYNC1H1, DYNC1LI2, DYNLL1, DYNLL2, DYRK2, ECE1, ECHS1, ECPAS, EDF1, EEF1A1, EEF1D, EEF2, EEIG1, EFCAB14, EFEMP1, EFHD2, EFNA1, EFNB2, EGFR, EGR1, EHF, EI24, EID1, EIF1, EIF2AK1, EIF2AK2, EIF2AK3, EIF3A, EIF3B, EIF3D, EIF3G, EIF3H, EIF3K, EIF4A2, EIF4A3, EIF4B, EIF4EBP2, EIF4G1, EIF4G2, EIF4G3, EIF5, EIF5B, EIF6, ELAPOR1, ELF1, ELF3, ELL2, EMC10, EMC4, EML4, EMP1, EMP2, ENAH, ENO1, ENSA, ENTPD4, ENTPD5, EP300, EPAS1, EPB41L1, EPHA2, EPHX1, EPS8, EPS8L1, EPS8L2, EPSTI1, ERBB2, ERBB3, ERBIN, ERGIC3, ERLEC1, ERN2, ESCO1, ESRP1, ESRP2, ETF1, ETS2, ETV6, EWSR1, EXOC1, EXPH5, EYA2, EZR, F11R, F2R, F3, FAM107A, FAM107B, FAM114A1, FAM120A, FAM3D, FAU, FBP1, FBXO32, FBXO34, FBXW5, FCHSD2, FER1L6, FHL2, FLII, FLNB, FMO2, FMO3, FNBP4, FNDC3B, FOS, FOSB, FOSL2, FOXA1, FOXN3, FRMD4B, FTH1, FTL, FUBP1, FUS, FUT2, FUT3, FXYD3, G3BP1, G3BP2, GABRP, GADD45B, GAK, GALNT12, GALNT5, GALNT7, GAN, GAPDH, GAPVD1, GBP1, GCC2, GCLC, GDE1, GDF15, GGNBP2, GGT6, GHITM, GIGYF2, GK5, GLG1, GLTP, GLUL, GNAS, GNB1, GNE, GNG12, GNG5, GNL3, GNPNAT1, GNPTAB, GNS, GOLGA2, GOLGA3, GOLGA4, GOLGB1, GOLM1, GOLM2, GPBP1, GPC1, GPI, GPR107, GPRC5A, GPT2, GPX4, GRB2, GRHL1, GRHL2, GRN, GSN, GSPT1, GSR, GSTK1, GSTP1, GTF2F1, GUK1, H1-0, H2AJ, H3-3B, H6PD, HADHA, HAPSTR1, HCLS1, HDAC7, HDGF, HDLBP, HEBP2, HECTD1, HERC6, HERPUD1, HES1, HIPK2, HIPK3, HK1, HLA-A, HLA-B, HLA-C, HLA-DQB1, HLA-DRA, HLA-DRB1, HLA-DRB5, HLA-E, HLA-F, HM13, HNRNPA2B1, HNRNPAB, HNRNPC, HNRNPD, HNRNPDL, HNRNPF, HNRNPH1, HNRNPK, HNRNPM, HNRNPR, HNRNPU, HNRNPUL1, HOMER2, HP1BP3, HPGD, HSBP1, HSH2D, HSP90AA1, HSP90AB1, HSP90B1, HSPA1A, HSPA1B, HSPA4, HSPA5, HSPA8, HSPA9, HSPB1, HSPD1, HSPH1, HTATSF1, HUWE1, IBTK, ICMT, ID1, ID2, ID3, IDH1, IDH2, IDO1, IER2, IER3, IER5, IFI16, IFI27, IFI44, IFI44L, IFI6, IFIH1, IFIT1, IFIT3, IFITM1, IFITM2, IFITM3, IFT54, IGF1R, IGF2R, IGFBP3, IK, IKZF2, IL1R1, IL6ST, ILF3, ILRUN, INSIG1, IQGAP1, IQGAP2, IQSEC1, IRAK1, IRF1, IRF2BP2, IRS2, ISG15, ISG20, IST1, ITCH, ITGB1, ITGB8, ITM2B, ITPKC, ITPR3, ITPRID2, ITSN2, IVNS1ABP, JAK1, JMJD1C, JTB, JUN, JUNB, JUND, JUP, KARS1, KCMF1, KCNE3, KCNK5, KDM2A, KDM3B, KDM5A, KDM5B, KDM7A, KHDRBS1, KIAA0232, KIAA0319L, KIAA0513, KIAA1191, KIAA1217, KIF13B, KIF1C, KIF21A, KIF2A, KIF5B, KLF10, KLF2, KLF3, KLF4, KLF5, KLF6, KLHDC2, KMT2A, KMT2C, KMT2E, KPNA3, KPNB1, KRAS, KRT18, KRT19, KRT23, KRT4, KRT6A, KRT7, KTN1, LAMB3, LAMP1, LAMP2, LAMTOR5, LAP3, LAPTM4A, LAPTM4B, LARP1, LARP4B, LASP1, LCN2, LCOR, LDHA, LDHB, LDLRAP1, LGALS3, LGALS3BP, LGALS8, LIMA1, LIMK2, LIPH, LITAF, LLGL2, LMAN1, LMNA, LMO4, LMO7, LMTK2, LONP2, LPCAT4, LPP, LRATD1, LRIG1, LRIG3, LRP10, LRP11, LRRC8A, LRRFIP1, LUC7L3, LY6D, LY6E, LYN, LYNX1, LYPD2, MACC1, MACF1, MACROH2A1, MAFF, MAGED1, MAGED2, MAGI3, MAL2, MAN1A2, MAP3K2, MAP3K8, MAP7, MAPKAP1, MAPKAPK2, MARK3, MATR3, MAVS, MBD2, MBNL1, MBP, MCL1, MCU, MDH2, MDK, ME3, MEA1, MECOM, MED13, MED13L, MET, METAP2, MFSD6, MIA2, MIA3, MIDN, MISP, MKRN1, MLEC, MLF2, MLLT6, MLPH, MMP10, MPV17L, MPZL2, MRFAP1, MRTFB, MSI2, MSLN, MSMB, MTCH1, MTDH, MTMR10, MTPN, MTUS1, MUC1, MUC13, MUC16, MUC20, MUC4, MVP, MX1, MX2, MXD1, MYCBP2, MYH14, MYH9, MYL12A, MYL12B, MYL6, MYLIP, MYO1B, MYO5B, MYO5C, MYO6, MYOF, N4BP1, N4BP2L2, NAA50, NACA, NAMPT, NANS, NAPA, NCK2, NCKAP1, NCOA2, NCOA3, NCOA4, NCOR1, NDRG2, NDUFA2, NDUFB10, NDUFV1, NEBL, NECTIN4, NEDD4L, NEDD8, NET1, NEURL3, NFAT5, NFE2L1, NFE2L2, NFIA, NFIB, NFIC, NFKBIA, NFKBIZ, NFX1, NHERF1, NHSL3, NIBAN1, NIBAN2, NIPBL, NKTR, NOLC1, NONO, NOP53, NOS2, NPC2, NPEPPS, NPTN, NQO1, NR1D2, NR2F6, NR3C2, NR4A1, NRDC, NSD1, NSD3, NT5C2, NTS, NUB1, NUCB2, NUCKS1, NUCLEOLIN, NUFIP2, NUMA1, NUP50, OAS1, OAS2, OAS3, OASL, OAZ1, OGA, OGFRL1, OPTN, ORMDL3, OS9, OSBP, OSBPL2, OSBPL8, OTUD7B, OXR1, P4HB, PABPC1, PABPC4, PADI1, PAFAH1B1, PALLD, PAPOLA, PAQR4, PARD6B, PARP14, PARP9, PATJ, PBX1, PCBP1, PCBP2, PCDH1, PCM1, PDCD4, PDCD6IP, PDIA3, PDIA4, PDIA6, PDLIM1, PDLIM5, PDS5A, PDXDC1, PDXK, PDZD8, PEBP1, PER2, PER3, PERP, PFDN5, PFKL, PFKP, PGD, PGM2L1, PGRMC1, PHACTR2, PHACTR4, PHB1, PHF20L1, PHF3, PHIP, PI3, PICALM, PIGR, PIGT, PIK3IP1, PIK3R1, PIK3R3, PIM3, PITX1, PJA2, PKM, PKN2, PLA2R1, PLAAT4, PLAC8, PLCB4, PLCE1, PLEC, PLEKHA5, PLEKHA7, PLEKHB2, PLEKHG1, PLEKHH1, PLEKHS1, PLPP2, PLSCR1, PLXNB1, PLXNB2, PMAIP1, PNISR, PNN, PNPLA2, PNRC1, PODXL, POLR2A, POR, PPA1, PPDPF, PPFIA1, PPIB, PPIG, PPL, PPM1G, PPM1K, PPM1L, PPP1CC, PPP1R12A, PPP1R15A, PPP2CA, PPP4R1, PPP4R3A, PRDM2, PRDX1, PRDX5, PRDX6, PRKAR2A, PRKAR2B, PROM1, PRP4K, PRPF38B, PRPF40A, PRPF8, PRR14L, PRR15, PRRC2B, PRRC2C, PRRG4, PRSS23, PRSS8, PSAP, PSCA, PSD3, PSMA3, PSMA4, PSMB1, PSMB3, PSMB4, PSMB6, PSMB7, PSMB8, PSMB9, PSMC3, PSMC5, PSMD1, PSMD12, PSMD2, PSMD7, PSME1, PSME2, PSME4, PSMG3, PTBP1, PTBP3, PTGES, PTK2, PTMA, PTP4A2, PTPN11, PTPN13, PTPN3, PTPRA, PTPRF, PTPRK, PTPRU, PTPRZ1, PTTG1IP, PUF60, PUM1, PUM2, PYGL, RAB11A, RAB11FIP1, RAB13, RAB14, RAB1A, RAB2A, RAB31, RAB37, RAB5A, RAB7A, RABGAP1, RABGAP1L, RABL6, RAC1, RACK1, RAD21, RAI1, RAI14, RALBP1, RANBP9, RAP2B, RARRES1, RASEF, RASSF7, RASSF9, RBBP6, RBBP7, RBFOX2, RBM25, RBM3, RBM33, RBM39, RBM47, RBM5, RBMX, RC3H1, RCC2, RDH10, RDX, REEP3, REEP5, REL, RERE, RESF1, REST, RHBDD2, RHOA, RHOB, RHOC, RHOV, RIF1, RIGI, RIOK3, RIPK1, RMDN3, RND3, RNF10, RNF114, RNF115, RNF145, RNF152, RNF19A, RNF213, RNF7, RNH1, RORA, RPN1, RPN2, RRBP1, RSAD2, RSBN1L, RSF1, RSRC2, RSRP1, RTF1, RTN3, RTN4, RUNX1, RXRA, RYBP, S100A10, S100A11, S100A13, S100A14, S100A16, S100A4, S100A6, S100A8, S100P, SAA1, SAMD9, SAMD9L, SAMHD1, SAP18, SARAF, SASH1, SAT1, SCAF11, SCAMP2, SCARB2, SCIN, SCNN1A, SCO2, SCP2, SCPEP1, SDC1, SDC4, SDCBP2, SDF4, SEC14L1, SEC14L2, SEC31A, SEC61A1, SEC62, SEC63, SECISBP2L, SECTM1, SEL1L3, SELENBP1, SELENOP, SEMA3C, SENP6, SEPHS2, SERBP1, SERINC1, SERINC2, SERINC3, SERP1, SERPING1, SERTAD1, SESTD1, SET, SETD2, SETD5, SETX, SF3B1, SF3B2, SFN, SFPQ, SFSWAP, SGK1, SGPL1, SGSM2, SH3BGRL3, SH3GLB1, SH3GLB2, SH3RF1, SHISA5, SIN3A, SIPA1L1, SIRT7, SIX1, SKIC3, SKP1, SLC12A2, SLC15A2, SLC16A9, SLC20A1, SLC25A25, SLC25A28, SLC25A3, SLC25A36, SLC25A6, SLC28A3, SLC2A1, SLC31A1, SLC37A1, SLC38A1, SLC38A2, SLC39A7, SLC3A2, SLC44A2, SLC44A4, SLC4A11, SLC5A3, SLC5A8, SLC60A1, SLC6A14, SLC6A6, SLFN5, SLK, SLMAP, SLPI, SLTM, SLU7, SMAD3, SMAGP, SMARCA2, SMARCA4, SMARCA5, SMARCC1, SMARCC2, SMC1A, SMC5, SMCHD1, SMG1, SMIM14, SNRNP200, SNRPD2, SNX6, SOCS3, SOCS6, SOD1, SON, SORBS2, SORL1, SORT1, SOX2, SOX4, SP100, SP110, SP3, SPAG9, SPARCL1, SPATS2L, SPEN, SPG7, SPINK5, SPINT1, SPINT2, SPRR3, SPSB3, SPTAN1, SPTBN1, SPTLC2, SQSTM1, SREK1, SRI, SRP14, SRPRA, SRRM1, SRRM2, SRRT, SRSF11, SRSF2, SRSF3, SRSF4, SRSF5, SRSF7, SSR4, SSRP1, SSU72, ST14, ST6GAL1, ST6GALNAC1, ST8SIA4, STARD10, STARD7, STAT1, STAT2, STAT3, STAT6, STAU1, STEAP4, STIM2, STK17B, STK24, STK38, STK39, STRBP, STUB1, SUN1, SUPT5H, SUPT6H, SWAP70, SYF2, SYNCRIP, SYNE2, SYNGR2, SYTL2, TAB2, TACC1, TACC2, TACSTD2, TAF15, TAF7, TALDO1, TANC1, TAOK1, TAP1, TAPBP, TAX1BP1, TBC1D9B, TC2N, TCEA3, TCERG1, TCF25, TCIRG1, TCN2, TCP1, TENT5A, TERF2IP, TET2, TFDP2, TFRC, TGM2, TGOLN2, THOC2, THRAP3, TIPARP, TJP1, TJP3, TKT, TLE5, TLN1, TM4SF1, TM9SF2, TM9SF3, TMBIM6, TMC5, TMCO1, TMED10, TMED3, TMED4, TMED9, TMEM123, TMEM150C, TMEM160, TMEM165, TMEM205, TMEM213, TMEM219, TMEM248, TMEM259, TMEM50A, TMEM59, TMEM87A, TMF1, TMOD3, TMPRSS4, TMSB10, TMT1A, TMX4, TNFAIP2, TNFSF10, TNIP1, TNKS2, TNRC6B, TOB1, TOB2, TOMM20, TOP1, TOP2B, TOR1AIP2, TP53BP2, TP53I11, TPD52L1, TPI1, TPM3, TPM4, TPR, TPT1, TRA2B, TRAF4, TRAK1, TRAK2, TRAM1, TRAP1, TRIB2, TRIM2, TRIM22, TRIM24, TRIM26, TRIM29, TRIM33, TRIM38, TRIM44, TRIM56, TRIM8, TRIP10, TRIP12, TSC22D1, TSHZ2, TSPAN1, TSPAN13, TSPAN14, TSPAN3, TSPAN6, TSPO, TSPYL2, TTC19, TTC3, TTC9, TUBA1B, TUBA1C, TUBB4B, TUFM, TUT7, TXNIP, TXNRD1, TYMP, U2SURP, UAP1, UBA52, UBAP2L, UBB, UBC, UBE2D3, UBE2H, UBE2J1, UBE2K, UBE2L6, UBE2R2, UBE3A, UBQLN1, UBR4, UBR5, UBTF, UBXN1, UBXN4, UBXN6, UGCG, UGDH, UGP2, UGT2A1, UHMK1, UNC93B1, UPF1, UPK1B, UQCRC2, USO1, USP15, USP22, USP34, USP47, USP53, USP7, USP8, UTRN, VAMP8, VCL, VCP, VEGFA, VGLL4, VMO1, VMP1, VPS13A, VPS13C, VPS13D, VPS28, VPS37B, VPS4B, VSIG2, VTCN1, WAC, WAPL, WARS1, WASF2, WASL, WDFY1, WDR1, WDR26, WDR45B, WFDC2, WIPI2, WNK1, WNT7B, WWTR1, XAF1, XRCC5, XRCC6, XRN1, YAP1, YBX3, YME1L1, YPEL5, YTHDC1, YWHAB, YWHAZ, YY1, ZBTB38, ZBTB7A, ZC3H13, ZDHHC13, ZDHHC20, ZDHHC3, ZFAND2A, ZFAND5, ZFHX3, ZFP36, ZFP36L1, ZFP36L2, ZFP91, ZFR, ZKSCAN1, ZMYM2, ZMYM4, ZMYND8, ZNF106, ZNF148, ZNF185, ZNF207, ZNF217, ZNF24, ZNF292, ZNF326, ZNF638, ZNF644, ZNF652, ZNF750, ZNFX1, ZNHIT6, ZZEF1
